Paper: PMC11681807
Gene lists read by software from the paper's tables and supplementary files (Rummagene). Names were converted to human gene symbols, whatever the organism studied; row order is not kept.

Column: jir-17-11469.nxml-Table_1-Gene
Genes (17): IFI16 HLA-B MME C1QA C1QB FKBP5 C1R LTF EGR1 RORC ZBTB16 STAT1 CCL19 MX1 KIT C1S IFITM1
